Paper: PMC11864947
Source: Rummagene, which extracts columns of genes from supplementary tables. Genes are given as human symbols even where the study used another organism, and not in the table's order.

Column: Table1.xlsx-Table_S1-Table-S1_26_m6A_regulators
Genes (26): EIF3A, YTHDF1, YTHDC1, IGF2BP3, YTHDF3, ZC3H13, RBM15, HNRNPA2B1, VIRMA, YTHDC2, METTL4, ALKBH5, ALKBH3, WTAP, METTL5, METTL16, LRPPRC, RBM15B, HNRNPC, RBM33, IGF2BP2, FTO, IGF2BP1, YTHDF2, METTL14, METTL3

Column: Table1.xlsx-Table_S2-Table-S2_The_number_of_nodes_of_Protein_protein_interaction_network
Genes (337): KLK8, ASPA, ENO4, ARC, SLIT3, GRIN2A, CCL26, IGF2BP3, IHH, ATP1B2, DCC, RPL10L, IFNL1, SLC12A1, FPGT-TNNI3K, YBX2, LCN6, DEPDC1, OIP5, C8A, RSPO1, CFAP221, TMEM212, MAGEA1, C6, SLC17A8, WFDC5, LDHC, GINS2, APOBEC4, MCM10, SGO1, RGS7BP, RYR3, DNAI2, KLK5, PCSK5, DRC5, MEIOB, CEACAM8, FGF19, HCN1, SEMA6D, ADH1A, LRP2, EPB42, CRYBA1, ADGRV1, A4GNT, ADCYAP1R1, SKA1, IL19, CACNA2D2, TNNI3, ESCO2, KCNA2, SPC25, CTSG, MYOCD, HEMGN, MAGEA12, SLIT2, LPA, HTR1B, CDCA3, NRXN3, UGT2B15, SLITRK2, KIF18B, CACNA1C, CSAG1, PADI3, MUC6, HTR2C, MYH11, CDKN3, KCNA5, CDC45, SYCP3, DNAAF1, CHRNA2, KCNJ5, ODAM, AURKB, TTC29, CFAP54, PIMREG, PCDH15, TEX48, IGFBP1, ATP1A2, ZP1, NFASC, JPH4, CDC25C, RPL3L, GALR3, TEKT4, CA1, PAK3, NCAPG, XAGE1A, RGS6, DNAI3, ALOXE3, CRHBP, ADCYAP1, UGT1A6, RUNX1T1, VIPR1, HJURP, UGT1A7, CFAP52, CDH23, VIP, GRIA3, IGF2BP1, APOBEC3B, CFAP77, TEKT3, RXFP2, SOST, GRM3, STRA8, TICRR, MS4A4E, GAL, KCNB1, SOX5, CRHR2, TAL1, GIP, ADCY8, ACRV1, CX3CR1, DCX, MLANA, COL6A5, TRIM71, RSPH10B2, NRG3, TEKT1, RSPH10B, FGF8, GNRH2, AQP10, TEK, PDE1C, RYR2, DRC7, HCN4, CYP3A7, CNGB3, SLC18A2, CFAP43, DNAAF6, ITGA9, PITX3, SGCG, F12, TNR, OCA2, PTH1R, HTR1D, DUOX2, DPP6, ALDOB, MMP20, CFAP74, MS4A2, CNGA4, CAPN3, NR0B1, GP6, TRDN, CUBN, CAV3, TNXB, HBE1, SLC10A1, SCN2B, PRAME, PHACTR1, GBX2, PLA2G1B, TRPM1, CFAP107, TNNT3, DNAI1, KCNE1, GADL1, DNAH7, GSTM5, XCR1, PNPLA1, ADH1B, CKAP2L, MYH1, ORC6, SLC24A5, LOXHD1, KL, LCN10, MS4A6E, DUOXA2, TNN, GRM6, CYP1A2, ITGA8, WIF1, KCNK9, PGR, HHIP, POLQ, CCR6, CYP2A6, SOHLH1, KRT1, KCNA4, FGF5, GLI1, XAGE1B, HORMAD2, DNAH12, RXFP1, CYP4A22, CENPA, UCN2, TMEFF2, CYP7A1, NEIL3, LOC102723475, DNAH9, EXO1, F11, SPC24, GLP1R, PIF1, RGS9BP, ENAM, CYP2A7, PBK, EDA2R, WFDC12, MASP1, CCL7, DNAH8, CMA1, MAGEA3, DEPDC1B, HBQ1, LRRTM2, PPP2R2C, AFP, SCN4B, PLAC1, RPS10-NUDT3, FGF10, HRG, DSCC1, SKA3, RGS22, KCNK3, AQP6, CHRNB3, PTPRD, LHX2, GREB1, CXCR1, NUF2, CFAP91, AR, SLC24A4, ANGPT4, SHH, CDO1, CFAP161, CACNB4, SOX6, MYH8, ANO2, HPR, DUOXA1, MASP2, ZP3, CYP4A11, CYP4F3, CYP2C9, CXCR5, FBXO43, GJA3, FLG, KLK2, SLC6A4, TROAP, MAGEA6, DUOX1, IL23R, CASQ2, PLXNA4, CFAP61, AGBL1, SELP, RUMY3, IFNB1, C8B, ELANE, IL20RB, COL6A6, DNAH6, AHSG, TERT, RUMY2, SCN1A, LIPN, EME1, ZIC2, GNRHR, TLX1, CCL16, SCN7A, TNNT1, VEGFD, GRIA1, ZBTB16, HTR2A, MYH2, AQP2, PTCH1, ERBB4, ROBO2, KCND3, TTK, WNT9B, FLT3, FTCD, FLG2

Column: Table1.xlsx-Table_S3-Table-S3_Cox_analysis_of_the_DEGs
Genes (31): PIMREG, KCNV1, SKA3, DEPDC1, CLMB, FAM131C, NEIL3, SPC25, AURKB, SPC24, CDC25C, TESMIN, ZIC5, SH2D5, LYPD3, CDC45, HJURP, PITX3, CREG2, RAET1L, CDKN3, OIP5, IGFBP1, EXO1, CDCA3, PBK, RUMY2, CTSV, LY6K, DEPDC1B, MTFR2
